Paper: PMC12075150
Gene lists read by software from the paper's tables and supplementary files (Rummagene). Names were converted to human gene symbols, whatever the organism studied; row order is not kept.

Column: Table1.xlsx-Supplementary_Table_1-Unnamed_12
Genes (153): ST8SIA3 SERPINB12 RAI14 CDH20 SLC1A3 ZPLD1 GALNT15 PDZD2 ZNF641 CDH9 IFT57 CEP97 NARS1 TRAT1 PHLPP1 BCL2 CISD2 CCDC54 MILR1 PRLR FECH TMEM45A COL8A1 NIPBL RICTOR BDH2 ONECUT2 CAPSL PLA2G4D ACE CDH6 APBB2 DCAF7 SERPINB2 ATP8B1 SLC45A2 LMBRD2 MC4R MANBA CCBE1 PDS5A TBC1D23 RNF152 DCBLD2 ST8SIA5 NPR3 ALPK2 SKP2 C7 CLDND1 UCHL1 C9 PCNP N4BP2 STRADA ZBTB11 CPLANE1 BTD ADGRG7 WWTR1 TNFRSF11A RHOH MTMR12 FYB1 MYH15 SERPINB7 IL7R LIFR KLHL5 CPLX4 ZNF532 PIGN SERPINB10 SENP7 CPOX NEDD4L DROSHA SPEF2 ST3GAL6 CIP2A ANKRD28 UGT3A2 LIMCH1 RANBP3L LMAN1 SMIM14 TLR6 DTHD1 DNAJC21 KPNA2 RFTN1 NXPE3 PMAIP1 OXNAD1 NFKBIZ DAZL KLF3 CBLB SEC11C RFC1 TXNL1 WDR7 BBX PLCL2 CMSS1 SERPINB13 TLR10 PHOX2B DAB2 AGXT2 ZFR BPTF TTC23L CENPE MAP3K3 RELCH RELL1 TFG MALT1 ADAMTS12 TMEM156 OSMR SERPINB5 GHR NADK2 NWD2 ZCCHC2 NIT2 PECAM1 LNP1 SMURF2 SUB1 CHRNA9 VPS4B EGFLAM RBM47 GOLPH3 GPR15 GDNF TBC1D1 SLC9B2 CEP95 IMPG2 WDR19 CD47 KLB WDR70 NUP155 DZIP3 ALCAM NFKB1 UGDH PGM2

Column: Table1.xlsx-Supplementary_Table_3-Unnamed_12
Genes (26): ARHGEF7 C7 HELB MSRB3 PTGER4 PLCXD3 C6 NAXD MARK3 LEMD3 HMGA2 DCDC1 COL4A1 TEX29 GRIP1 ING1 RAB20 TBC1D30 IRAK3 MYO16 GRIK4 MROH2B ANKRD10 LLPH CARS2 WIF1

Column: Table1.xlsx-Supplementary_Table_4-Unnamed_12
Genes (92): FAM43A TFG TMEM44 CBLB ARL6 CPN2 TMEM45A NSUN3 BMPR1A MELTF RAD51 CCDC80 ZPLD1 NIT2 GP5 ADGRG7 BTLA CEP97 PPP1R2 PCNP RNF168 BDH1 ATP13A3 PLCXD2 RIOX2 GTPBP8 STMN1 GRAMD1C DLG1 NECTIN3 GPR15 FBXO45 CSNK2A2IP DPPA4 PDIA5 TNK2 DZIP3 CCDC54 PROS1 CRYBG2 ACAP2 IFT57 MAN1C1 IMPG2 ALCAM CD47 LSG1 TRAT1 DPPA2 NFKBIZ CMSS1 ZBTB11 MUC4 MUC20 CD200R1L EPHA3 TAGLN3 SENP5 PAK2 EXTL1 BBX LNP1 TFRC UBXN7 SLC9C1 TMPRSS7 SENP7 PHLDB2 NXPE3 DCBLD2 GCSAM PIGZ GABRR3 CPOX PAFAH2 PCYT1A TBC1D23 XXYLT1 ST3GAL6 EPHA6 CRYBG3 CIP2A NRROS HES1 COL8A1 ATG3 CLDND1 SAMD8 CD96 MYH15 LRMDA WDR53
